Paper: PMC11507559
Source: Rummagene, which extracts columns of genes from supplementary tables. Genes are given as human symbols even where the study used another organism, and not in the table's order.

Column: genes-15-01326.nxml-Table_2-Gene
Genes (7): UGT2B10, UGT2B11, UGT2B15, UGT2B17, UGT2B28, UGT2B4, UGT2B7
